Paper: PMC6443707
Gene lists read by software from the paper's tables and supplementary files (Rummagene). Names were converted to human gene symbols, whatever the organism studied; row order is not kept.

Column: 41467_2019_9393_MOESM9_ESM.xlsx-Figure_1c-Functional_divergence; 41467_2019_9393_MOESM9_ESM.xlsx-Suppl_Fig_1_-_Field_studies-Study_code
Caption: data set methodologies described in Supplementary Methods. Unpublished data provided in full in a **Source Data**  Source Data
Genes (10): ATP5PF, F3, F8, F12, F11, F10, F9, F5, F2, F7
